Paper: PMC11492503
Source: Rummagene, which extracts columns of genes from supplementary tables. Genes are given as human symbols even where the study used another organism, and not in the table's order.

Column: 13059_2024_3420_MOESM1_ESM.xlsx-Table_S14-Unnamed_19
Genes (124): ABHD4 ABLIM3 ADAP1 ADRB2 AMIGO1 AOPEP ATXN7L2 BCS1L BEGAIN BEST1 C14orf93 CDH24 CDK5R1 CEP41 CHLSN CHURC1 CLP1 CNOT12 CNOT9 COPG2 COPRS COX19 CPA5 CTDSP1 CTNND1 CXCR1 CXCR2 CYP27A1 DLK1 DNAJC5 EEF1A2 ELAPOR1 FADS1 FADS2 FASTKD2 FBP1 FCN1 FEN1 FNTB FTH1 FUT8 GET4 GNAI3 GPER1 GPR146 GSTM1 GSTM2 GSTM3 GSTM4 HAS1 HAUS4 HIC2 LGALSL LPXN LRP10 MAP2K4 MAPK1 MAX MED19 MEST MRPL52 MYRF NFE2L3 OPRL1 P2RY2 PCYOX1L PDE2A PLCD4 PNKD PPDPF PPIL2 PPM1F PRKAG3 PRMT5 PSMB11 PSMB5 PSRC1 RBM23 REM2 RIMBP3C SAMD10 SDF2L1 SERPING1 SH3TC2 SIGLEC14 SLC11A1 SLC23A3 SLC25A29 SLC43A1 SLC7A8 SMTNL1 SPACA6 STARD10 STK36 SUN1 TIMM10 TMEM209 TMEM258 TMX2 TOP3B TPD52L2 TTLL4 UBE2H UBE2L3 UBE2L6 UCKL1 USP37 VIL1 WARS1 WDR25 WNT6 YDJC YPEL1 YPEL4 ZBTB25 ZBTB46 ZDHHC5 ZFAND2A ZFAT ZFP91 ZNF142 ZNF175 ZNF18 ZNF512B

Column: 13059_2024_3420_MOESM1_ESM.xlsx-Table_S14-Unnamed_20
Genes (125): ABHD4 ABLIM3 ADAP1 ADRB2 AMIGO1 AOPEP ATXN7L2 BCS1L BEGAIN BEST1 C14orf93 CDH24 CDK5R1 CEP41 CHLSN CHURC1 CLP1 CNOT12 CNOT9 COPG2 COPRS COX19 CPA5 CTDSP1 CTNND1 CXCR1 CXCR2 CYP27A1 DLK1 DNAJC5 EEF1A2 ELAPOR1 FADS1 FADS2 FASTKD2 FBP1 FCN1 FEN1 FNTB FTH1 FUT8 GET4 GNAI3 GPER1 GPR146 GSTM1 GSTM2 GSTM3 GSTM4 HAS1 HAUS4 HIC2 LGALSL LPXN LRP10 MAP2K4 MAPK1 MAX MED19 MEST MRPL52 MYRF NFE2L3 OPRL1 P2RY2 PCYOX1L PDE2A PLCD4 PNKD PPDPF PPIL2 PPM1F PRKAG3 PRMT5 PSMB11 PSMB5 PSRC1 RBM23 REM2 RIMBP3C SAMD10 SDF2L1 SERPING1 SH3TC2 SIGLEC14 SIGLEC5 SLC11A1 SLC23A3 SLC25A29 SLC43A1 SLC7A8 SMTNL1 SPACA6 STARD10 STK36 SUN1 TIMM10 TMEM209 TMEM258 TMX2 TOP3B TPD52L2 TTLL4 UBE2H UBE2L3 UBE2L6 UCKL1 USP37 VIL1 WARS1 WDR25 WNT6 YDJC YPEL1 YPEL4 ZBTB25 ZBTB46 ZDHHC5 ZFAND2A ZFAT ZFP91 ZNF142 ZNF175 ZNF18 ZNF512B

Column: 13059_2024_3420_MOESM1_ESM.xlsx-Table_S16-target_gene
Genes (11): CACFD1 CD4 DLK1 MAPK1 PBX1 PDE5A SESN3 TCF4 USP37 YWHAH ZFP91

Column: 13059_2024_3420_MOESM1_ESM.xlsx-Table_S17-Unnamed_5
Genes (6): AGER DLK1 DVL2 FCN2 FUT8 SEMG2

Column: 13059_2024_3420_MOESM1_ESM.xlsx-Table_S19-Gene
Genes (12): CX3CL1 DKK1 F3 FGF23 IL33R KITLG MMP1 PECAM1 SELE TEK THBD VEGFA

Column: 13059_2024_3420_MOESM1_ESM.xlsx-Table_S30-gene_name
Genes (183): AAK1 ACAP2 ACVR2B ADCY6 ADCY9 AKAP6 ALDOA ANKS1A ANTXR2 AP3B1 ARF3 ARHGEF2 ARL8A ASXL3 ATP1A3 ATP2A2 ATXN1L BACH1 BCL7A BNC2 BSN CADM1 CASZ1 CBX5 CCDC171 CD19 CENPO CFL1 CGGBP1 CHRNE CISD2 CLVS1 CNNM2 COBLL1 COL16A1 CPEB4 CPSF6 CRB2 CSDE1 CSMD2 CYP3A5 DDX19A DDX19B DLGAP4 DMXL2 DNAJC3 DNMT3A DPYSL5 EFR3B EIF4G1 ELAVL4 EML6 ENAH ERBB4 FAM47E-STBD1 FAM53C FBXL18 FIGN FOXP2 FXR1 G3BP1 GALNT10 GATAD2A GFPT1 GNAO1 GRIN2A GRM8 HACD2 HEG1 HEY2 HMGCR HPR HS6ST3 IGF1R ILRUN INKA2 JAKMIP3 KCND3 KCNJ12 KCNJ3 KCNQ5 KDM1A KLF3 KLF7 KMT2A KMT2D LIN7C MAPK6 MDN1 MED24 MEF2D MGA MLXIP MRPS14 MSI2 MSL2 MTCH2 MTSS2 MYO18A NANP NBEAL1 NCOA1 NCOA7 NEGR1 NFAT5 NFIB NHSL3 NOS3 NRAS NRXN3 NSUN3 NUDT21 NUDT3 OLA1 OPCML PAFAH1B2 PAM PARD3B PAX2 PAX5 PCDH7 PCGF5 PCSK1 PDAP1 PDE4D PDS5B PDXDC1 PEAK1 PJA2 POC1B-GALNT4 POU2F1 PPP1CB PPTC7 PRKG1 PTBP2 PTP4A1 PTPRD PTPRG PTPRJ RAD54L2 RAPH1 RBFOX1 REEP3 RORA RREB1 RSRC2 SENP2 SFXN2 SIK3 SLC10A7 SLC23A3 SLC25A12 SLC25A26 SLF2 SLIT2 SMAD6 SMARCAD1 SOCS5 SP1 STK36 STOML1 STX1B SUGP1 SYPL2 TARDBP TCF20 TCF7L2 TMOD2 TNRC6B TP53INP2 TRPM3 TUSC3 UBE2W UBTF USP38 VAC14 WRN ZBTB20 ZBTB35 ZDHHC21 ZKSCAN4 ZNF664 ZZZ3
